Paper: PMC5615834
Gene lists read by software from the paper's tables and supplementary files (Rummagene). Names were converted to human gene symbols, whatever the organism studied; row order is not kept.

Column: main.nxml--Gene
Caption: reverse primer sequences for selected genes previously reported [17], [18], [19] are listed in **Table 1**  Primer sequences used in real-time PCRTNFαiNOSc-fosIL-6IL-10Cox-2SOD1SOD2HO-1GAPDH
Genes (6): GAPDH, HMOX1, IL10, IL6, SOD1, SOD2
